Paper: PMC8991652
Gene lists read by software from the paper's tables and supplementary files (Rummagene). Names were converted to human gene symbols, whatever the organism studied; row order is not kept.

Column: 40035_2022_294_MOESM1_ESM.docx-0-Gene
Caption: A total of 845 records from MEDLINE (through PubMed), 839 records from EMBASE, and 6**1**  Additional file 1: Table S1. Studies excluded because of non-pathogenic genes of PD. Table S2. Study Evaluation according to Newcastle-Ottawa Quality Assessment Scale. Table S3. General characteristics of included studies. Table S4. Primary outcomes of included studies. Table S5. Results of meta-regression in patients with gene variants. Fig. S1. Severity of EDS in PD patients with and without GBA variants. Fig. S2. Risk (a) and severity (b) of EDS in PD patients with and without LRRK2 variants, severity of EDS in PD patients with and without LRRK2 G2019S variants (c). Fig. S3. PDSS score (a) and risk of RLS (b) in PD patients with and without LRRK2 variants. Fig. S4. Funnel plots for the risk of RBD in PD patients with LRRK2 variants. Fig. S5. Risk (a) and severity (b) of RBD in PD patients with PRKN variants. Fig. S6. Risk (a) and severity (b) of EDS in PD patients with PRKN variants. Fig. S7. Risk of RLS in PD patients with and without PRKN variants. Fig. S8. Risk (a) and severity (b) of RBD in asymptomatic carriers with GBA variant and HCs. Fig. S9. Risk (a) and severity (b) of RBD in asymptomatic carriers with LRRK2 G2019S and HCs. Fig. S10. Risk (a) and severity (b) of EDS in asymptomatic carriers with LRRK2 G2019S and HCs
Genes (10): ALDH2, APOE, BDNF, CLOCK, COMT, MAPT, NMD3, TEF, TOX3, ZNF184
